Paper: PMC9669008
Source: Rummagene, which extracts columns of genes from supplementary tables. Genes are given as human symbols even where the study used another organism, and not in the table's order.

Column: 41597_2022_Article_1817.nxml--Unnamed_0
Caption: Ten healthy young adult participants (age 23.5 ± 2.5 years, body mass 73.5 ± **1**)  Anthropometric information of included participantsp1p2p3p4p5p6p7p8p9p10
Genes (4): EXOSC8, EXOSC10, EXOSC2, EXOSC9
